Paper: PMC4372171
Gene lists read by software from the paper's tables and supplementary files (Rummagene). Names were converted to human gene symbols, whatever the organism studied; row order is not kept.

Column: 12864_2015_1423_MOESM7_ESM.xlsx-General_metabolism-gene_name
Genes (90): ACAA1, ACAA2, ACADL, ACADM, ACADS, ACADSB, ACADVL, ACAT1, ACAT2, ACLY, ACO1, ACO2, ACOX1, ACOX3, ACSS1, ACSS2, ADPGK, AGL, ALDH1A3, ALDH3B1, ALDH7A1, BPGM, COX10, COX11, COX15, COX17, COX7A1, COX7A2, COX7B, COX7C, COX8A, CPT2, CS, CYC1, DLD, DLST, ECHS1, ECI2, G6PC1, GALM, GANC, GAPDH, GAPDHS, GCDH, GPI, GUSB, GYS1, HADH, HADHA, HADHB, IDH1, IDH2, LDHA, MDH2, MGAM, MT-CO1, MT-ND4, MT-ND5, NDUFS1, NDUFS2, NDUFS3, NDUFS4, NDUFS5, NDUFS6, NDUFS7, NDUFS8, OGDH, PC, PCK2, PDHA1, PDHB, PDHX, PGM2, PGM2L1, SDHC, SDHD, SLC25A10, SLC2A4, SLC35A2, SUCLG2, TPI1, UGDH, UGP2, UQCR10, UQCR11, UQCRB, UQCRC1, UQCRH, UQCRQ, UXS1
